Paper: PMC9072907
Gene lists read by software from the paper's tables and supplementary files (Rummagene). Names were converted to human gene symbols, whatever the organism studied; row order is not kept.

Column: mmc2.xlsx-Samples_Report_With_Clusters_fo-Unnamed_2
Caption: binding partners TTI1 and TTI2 were detected among the bound proteins (Figure 2C and **Data S1**)  Data S1. IVM B1a-binding proteins, related to Figure 2C
Genes (190): AAAS, ABHD16A, ADAM10, AKAP8, ALDH3A2, ANAPC2, ANAPC7, AP5B1, ATL3, ATP13A1, ATP1A1, ATP2A2, ATP2C1, B4GALT5, BSCL2, CANX, CCT4, CCT7, CIP2A, CLPTM1, CLPTM1L, CNOT10, CNOT6L, COG5, COG8, COPG2, CPT1A, CSE1L, CYP2U1, CYP51A1, DDX20, DHCR24, DHX15, DNAAF5, EEF2, EIF3A, EIF3B, ELAC2, EMC1, ENDOD1, ESYT2, EXOC6B, FANCB, FANCD2, FANCI, FAR1, FARSA, FHIP2B, FKBP8, FKRP, GCN1, GEMIN4, GK, GOLIM4, GORASP2, GPAM, GPS1, GRAMD4, GSDMD, GXYLT1, H2BC1, H3-4, H4C1, HAUS6, HEATR1, HNRNPU, HNRNPUL1, HRNR, HSP90AA1, HSP90AB1, IARS1, IFT56, INTS3, IPO11, IPO13, IPO4, IPO5, IPO7, IPO8, IQCB1, IRS4, JCHAIN, KPNA2, KPNB1, KRT1, KRT10, KRT14, KRT16, KRT2, KRT5, KRT6A, KRT6B, KRT75, KRT9, LAS1L, LEMD2, LIPE, LMAN1, LPCAT1, LYZ, MAGED1, MAN1B1, MANEA, MANEAL, MAU2, MED16, MED24, MGAT2, MTOR, MUC7, MYH10, MYH9, NAGLU, NCAPD2, NCKAP1, NCLN, NOC2L, NR3C1, OPA1, OSBPL8, P3H4, PHKB, PIGG, PIGR, PIP, PNPLA2, PRKDC, PXYLP1, QSOX2, RANBP17, RBFOX1, RETREG3, RFX3, RIF1, RO60, RPL4, SAMM50, SEC63, SEL1L, SESN2, SF3B1, SGPL1, SKIC3, SLFN11, SLMAP, SMPD4, SPTLC2, SQLE, STT3A, SYMPK, TBCD, TELO2, TEX10, TFRC, TM9SF3, TM9SF4, TMPO, TNPO1, TNPO2, TONSL, TRIM4, TSPAN10, TTC8, TTI1, TTI2, TUBA1A, TUBA1B, TUBB, TUBB2A, TUBB4B, TUBB6, TUBGCP2, TUBGCP3, UBA52, UBE3C, UFL1, UGT8, URGCP, VAC14, VCP, VIM, VPS51, WASHC5, XPO1, XPO4, XPO6, XPO7, ZDHHC13, ZG16B, ZW10
